Paper: PMC12264149
Gene lists read by software from the paper's tables and supplementary files (Rummagene). Names were converted to human gene symbols, whatever the organism studied; row order is not kept.

Column: 44318_2025_474_MOESM4_ESM.pdf-9-KRT8
Genes (14): CDX2, CLDN10, DAB2, EFNA1, FHL2, GATA2, GATA3, HIP1, HMGCS1, KRT18, PLAC8, PPARG, TEAD3, TIPIN

Column: 44318_2025_474_MOESM4_ESM.pdf-9-TDGF1
Genes (14): DPPA5, ETV4, FOXD3, GDF3, IL6R, LEFTY1, NANOG, NODAL, POU5F1, PRDM14, SOX2, SPZ1, ZIC3, ZSCAN10

Column: 44318_2025_474_MOESM4_ESM.pdf-9-MAP2K6
Genes (14): ARL4C, BMP6, CAMK2D, COL18A1, COL4A1, CTSE, FOXA2, FRZB, GATA6, GNA13, PDGFRA, PIK3R1, RSPO3, TM6SF2
